Paper: PMC9886283 (part 206 of 238)
Gene lists read by software from the paper's tables and supplementary files (Rummagene). Names were converted to human gene symbols, whatever the organism studied; row order is not kept.

Column: Table1.XLSX-target_module_dn_symbol-Unnamed_165
Caption: Click here for additional data file
Genes (2498): AAAS AADAC AAMDC AATF ABCA3 ABCA7 ABCC4 ABCC8 ABCD1 ABCE1 ABCF1 ABCF3 ABHD10 ABHD17B ABI1 ABI2 ABRAXAS2 ACACA ACADL ACADM ACADVL ACAT2 ACBD3 ACHE ACKR4 ACOT7 ACOT9 ACSL1 ACSM5 ACTB ACTC1 ACTL6B ACTN4 ADA2 ADAM17 ADAM23 ADAM30 ADAMDEC1 ADAMTSL4 ADARB1 ADARB2 ADCY2 ADCY3 ADCY9 ADGRA2 ADGRB1 ADGRB2 ADGRE2 ADGRG2 ADGRL3 ADGRL4 ADH5 ADIPOR1 ADNP ADORA3 ADRB1 AFG2B AFG3L2 AGAP2 AGBL5 AGER AGFG1 AGFG2 AGO2 AGT AGTPBP1 AIMP2 AK1 AK2 AK5 AKAP6 AKAP7 AKIP1 AKR7A2 AKT1 ALCAM ALDH3A1 ALDH3B1 ALDH6A1 ALDOA ALDOB ALDOC ALPK1 AMD1 AMMECR1 AMPD1 AMZ2 ANAPC10 ANAPC5 ANGPTL2 ANKHD1 ANKLE2 ANKMY2 ANKRD46 ANKZF1 ANO2 ANP32A ANP32B ANP32E ANXA2 ANXA6 ANXA7 AOC2 AP2A2 AP3B2 AP3D1 AP3M2 AP4E1 AP5S1 APBB1 APEX1 APMAP APOBEC3G APOBR APOL3 APOM APOO APOOL APRT AQP1 AQR ARC AREG ARF1 ARF3 ARFGAP3 ARFGEF2 ARHGAP1 ARHGAP10 ARHGAP19 ARHGAP25 ARHGAP35 ARHGAP45 ARHGAP5 ARHGEF15 ARHGEF26 ARID4B ARIH2 ARL1 ARL4D ARL6IP1 ARL6IP4 ARMC6 ARMC7 ARMCX2 ARMH3 ARNT2 ARPC1A ARPC3 ARPC5 ARPC5L ARPP19 ARRB1 ARRB2 ARSA ART4 ARVCF ASAP3 ASB13 ASB6 ASB7 ASCC3 ASF1B ASIC3 ASNSD1 ASPA ASPH ASPM ATG13 ATG14 ATM ATMIN ATOX1 ATP1B1 ATP1B3 ATP5F1D ATP5IF1 ATP5MC1 ATP5MC2 ATP5MF ATP6AP2 ATP6V0B ATP6V1D ATP6V1G1 ATP7A ATR ATRAID AUH AURKA AURKAIP1 AVEN AXL AZI2 B3GAT1 B3GAT3 B4GALT4 B9D1 BAG2 BAG6 BANF1 BARD1 BASP1 BAZ1A BBS7 BCL2L10 BCL2L11 BCL7C BCLAF1 BDH2 BECN1 BEND5 BET1L BEX3 BEX4 BFSP1 BHLHE41 BIN1 BIN2 BIRC5 BLCAP BLM BLMH BLTP3B BLVRA BMERB1 BMI1 BMP5 BMS1 BNC1 BOP1 BPGM BRAP BRCA1 BRD3 BRD8 BRF2 BRIP1 BRSK2 BSN BTBD1 BTG2 BTG3 BTN2A1 BUB1 BUB1B BUB3 BZW1 BZW2 C11orf21 C14orf132 C1GALT1C1 C1QBP C1S C1orf174 C1orf35 C1orf50 C2CD3 C2CD5 C2orf68 C3AR1 C5 C6 C8orf33 CA4 CAB39 CACFD1 CACNA1C CACNG3 CACNG4 CACYBP CAD CALM3 CALY CAMK2N1 CAMK4 CAMSAP2 CANT1 CANX CAP1 CAPN1 CAPN11 CAPN2 CAPNS1 CAPRIN1 CARD9 CARF CARHSP1 CASD1 CASKIN2 CAST CAT CAV2 CBFA2T3 CBL CBR4 CBS CBX3 CCDC102B CCDC121 CCDC177 CCDC181 CCDC25 CCDC28B CCDC59 CCDC86 CCDC9 CCKBR CCL16 CCL19 CCN2 CCN4 CCNA2 CCNB1 CCNB2 CCND1 CCNE2 CCP110 CCRL2 CCT2 CCT3 CCT4 CCT5 CD247 CD302 CD40 CD44 CD59 CD74 CD79B CDC123 CDC14B CDC20 CDC25A CDC6 CDC7 CDCA3 CDCA4 CDH10 CDIP1 CDIPT CDK12 CDK18 CDK2 CDK2AP2 CDK3 CDK5R1 CDK7 CDKN1B CDKN1C CDR2 CDS2 CEBPA CEBPD CELSR3 CEMIP2 CENPA CENPC CENPF CEP170 CEP170B CEP192 CEP295 CEP55 CERS6 CFB CFP CHCHD3 CHD3 CHD8 CHEK2 CHERP CHI3L2 CHKB CHM CHMP2A CHMP2B CHMP4A CHMP7 CHP2 CHRD CHST12 CHST7 CHSY1 CHTOP CIB1 CIC CIRBP CIRSR CIZ1 CKAP2 CKAP4 CKAP5 CKB CKLF CKMT2 CKS1B CLCN6 CLDN5 CLEC10A CLEC16A CLEC3B CLIC1 CLIC4 CLINT1 CLIP2 CLN8 CLSTN1 CLTA CLTB CLTC CLTCL1 CLUL1 CMC2 CMPK1 CNDP2 CNIH1 CNKSR2 CNN3 CNNM2 CNOT7 CNP CNTNAP2 COA1 COASY COG2 COG4 COL13A1 COL8A2 COL9A2 COLEC12 COLQ COMMD10 COMP COMT COPB1 COPS6 COPS8 COQ8A COQ9 CORO1A CORO2A CORT COTL1 COX15 COX17 COX5A COX6A1 COX6B1 COX6C COX7B COX8A COXFA4L2 CPA3 CPEB3 CPSF6 CPT2 CRABP1 CRABP2 CRCP CREB3L1 CRH CRIM1 CRIPT CRISPLD2 CRKL CRTAP CRYBG3 CRYZ CS CSDC2 CSE1L CSF3 CSNK1E CSNK2A2 CSRNP3 CSRP1 CST3 CSTB CSTF1 CSTF2T CTC1 CTDNEP1 CTDSP1 CTDSPL CTH CTNND1 CTPS1 CTR9 CTSA CTSB CTSD CTSE CTSF CTSH CTSL CUL2 CUL5 CUL7 CWF19L1 CXCL1 CXCL8 CXXC4 CYB5R1 CYBA CYBC1 CYC1 CYCS CYFIP2 CYP20A1 CYP2C9 CYP2D6 CYP2J2 CYP39A1 CYP4F3 CYTH1 CYTH3 DAG1 DALRD3 DAP DAP3 DAPP1 DARS1 DARS2 DAZAP1 DBF4 DBF4B DCAF1 DCAF16 DCAF17 DCAF4 DCBLD2 DCK DCTD DCTN1 DCTN3 DCX DDB2 DDHD2 DDIT4 DDO DDT DDX18 DDX19A DDX23 DDX39A DDX50 DEF6 DEFB1 DEGS1 DENND1C DENND2B DENND5A DENR DEPP1 DERA DERL2 DEXI DFFA DFFB DGCR2 DGCR8 DGKA DGKI DGKZ DGUOK DHCR24 DHCR7 DHFR DHODH DHRS11 DHRS7 DHX32 DHX34 DHX58 DIAPH2 DIMT1 DIPK1A DIPK2B DIRAS2 DIRAS3 DKC1 DLD DLG3 DMAC2L DMPK DMTN DNAH17 DNAH7 DNAI4 DNAI7 DNAJB5 DNAJB6 DNAJC17 DNM1L DNMT3A DNMT3B DNTTIP2 DOLK DPF2 DPH2 DPH5 DPY19L4 DPYSL2 DRC11 DRC9 DSC2 DSCAM DSE DSTYK DTL DTWD1 DTX2 DTX3 DUS1L DUS4L DUSP11 DUSP3 DVL2 DYM DYNC1I1 DYNC1LI2 DYNLT1 DYNLT3 DYRK1A E2F4 E4F1 EBF2 EBLN2 ECH1 ECI2 ECPAS ECSIT EDEM3 EDIL3 EDN3 EDNRA EDRF1 EEF1B2 EEIG1 EFCAB11 EFR3B EFS EHD1 EHF EIF1 EIF1AX EIF2B1 EIF2B3 EIF3B EIF3F EIF3I EIF4A3 EIF4EBP1 EIF5 EIF6 EIPR1 ELAVL3 ELK3 ELL ELP1 EMC6 EMCN EMP3 EMX2 EN1 ENO1 EPAS1 EPB41L2 EPB41L4A EPB41L5 EPHA4 EPHB6 EPN3 ERBB2 ERCC1 ERCC5 ERG28 ERH ERI2 ERICH1 ERMP1 ESF1 ESM1 ESPL1 ETNPPL EXOSC8 EXT2 EXTL1 EXTL3 EZH2 F2R F2RL1 FABP5 FAH FAHD2A FAIM2 FAM110D FAM114A1 FAM114A2 FAM131B FAM149B1 FAM168B FAM169A FAM193A FAM193B FAM216A FAM50A FANCG FANCI FARSA FASTKD3 FASTKD4 FAT4 FAU FAXDC2 FBL FBXL4 FBXL7 FBXO21 FBXO42 FBXO46 FBXO5 FBXO7 FBXO9 FCGR2C FCMR FCRL2 FDFT1 FECH FEN1 FFAR3 FGF13 FGF14 FGF5 FGFR2 FHIT FHOD3 FIBP FICD FIRRM FIS1 FKBP1A FKBP2 FKBP3 FKBP5 FKRP FLOT1 FLOT2 FMOD FN1 FNDC4 FOXF2 FOXI1 FOXJ3 FOXK2 FOXP3 FOXRED2 FPGS FRAT2 FRG1 FRK FRMPD1 FRMPD4 FST FTSJ3 FUBP3 FUT3 FXN FXR2 FZD1 FZD10 FZD2 G3BP1 G6PD GABRA1 GABRA3 GABRA4 GABRB1 GABRD GABRG2 GAGE1 GAK GALE GALNT10 GALNT7 GALT GAS6 GAS7 GASK1B GCC1 GCK GCKR GCNT3 GDAP2 GDF15 GEMIN2 GEMIN6 GFAP GFPT1 GGH GINS1 GINS3 GINS4 GIPC2 GJA1 GJA5 GJC1 GLB1 GLOD4 GLRX3 GLT8D1 GMEB1 GMPR2 GNAI2 GNAI3 GNAL GNAS GNB1 GNB5 GNE GNG13 GNG4 GNG5 GOLGA1 GOLGA2 GOLGA5 GOLT1B GON4L GORASP2 GOT2 GPATCH2L GPATCH8 GPBP1L1 GPLD1 GPN3 GPR107 GPR171 GPR22 GPR37L1 GPR39 GPR63 GPR87 GPRC5A GPS1 GPX2 GPX3 GPX4 GRB10 GREB1 GRHL2 GRIA4 GRIK1 GRIK4 GRIN1 GRK3 GRK4 GRK5 GRM1 GRPEL1 GRTP1 GSAP GSE1 GSPT1 GSS GSTM2 GSTM4 GSTP1 GTF2A2 GTF2E1 GTF2H5 GTF3C1 GTPBP3 GTPBP4 GTPBP8 GTSE1 GUCY1A1 GYS2 H1-10 H2AC8 H2BC11 H2BC12 H2BC9 H3-3B H6PD HAAO HACD3 HADH HADHA HADHB HAPLN2 HARS2 HAT1 HAUS4 HBEGF HBS1L HCCS HCN2 HDAC2 HDAC6 HDAC7 HDAC9 HDDC2 HECA HECTD3 HELLS HEMK2 HERC4 HERC5 HEXB HGH1 HHEX HIGD1B HIGD2A HILPDA HINT1 HIP1R HJURP HLA-A HLA-C HLX HMCES HMG20B HMGB1 HMGB2 HMGB3 HMGCL HMGN1 HMGN4 HMGN5 HMGXB4 HNRNPA2B1 HNRNPAB HNRNPF HNRNPH1 HNRNPR HOXB2 HOXC6 HOXD11 HPRT1 HPS4 HPSE2 HRK HS2ST1 HS3ST3A1 HSD17B10 HSD17B12 HSD17B8 HSDL2 HSF1 HSP90AB1 HSP90B1 HSPA5 HSPA8 HSPD1 HSPE1 HTATSF1 HYI IARS1 IBTK ICMT ICOSLG IDE IDH1 IDH3A IDO1 IDUA IFI16 IFIT5 IFITM1 IFNAR1 IFRD1 IFT122 IFT25 IFT74 IGBP1 IGF1R IGF2R IGFBP3 IGFBP6 IGSF3 IGSF6 IKZF3 IL10RA IL15 IL18R1 IL18RAP IL27RA IL33 IL36RN IL6R IL6ST IL7 INA INF2 ING2 INPP5K INPPL1 INSIG1 INSR INVS IPCEF1 IPO5 IPO7 IPO9 IQCE IQCK IQSEC1 IRAK1 IRF2BP1 IRF5 ISCU ISG15 ISOC2 ITCH ITGAV ITGB1BP1 ITGB3BP ITGB5 ITGB7 ITGBL1 ITIH5 ITPKA ITPKB ITPR3 JADE1 JAK1 JHY JMJD4 JMJD6 JPH2 JPT1 JUNB JUND JUP KANSL1L KARS1 KAT5 KAT6B KAT7 KATNB1 KATNIP KAZALD1 KBTBD11 KBTBD4 KCNAB3 KCNB1 KCNC1 KCNC4 KCND1 KCNG1 KCNH2 KCNJ4 KCNJ6 KCNJ9 KCNK15 KCNK3 KCNK7 KCNMA1 KCNMB4 KCNN1 KCNS3 KCTD14 KCTD7 KDELR2 KDELR3 KDM2A KDM3A KEAP1 KERA KIF11 KIF14 KIF15 KIF20A KIF2C KIF3B KIF4A KIF5B KIRREL1 KLF11 KLF6 KLF8 KLHDC10 KLHL21 KLHL26 KLK1 KLRD1 KLRG1 KMT5A KNOP1 KPNA2 KRT10 KRT6B KRT7 KRT9 KXD1 KYAT1 L3MBTL1 LAMB1 LAMC1 LAMC3 LAP3 LARP4 LARP4B LARS1 LARS2 LAT2 LATS1 LDB2 LDHB LDLR LETMD1 LFNG LGALS3 LGALS8 LGR4 LIAS LIG1 LIG3 LILRA4 LIMS1 LIN7B LMAN1 LMAN2 LMAN2L LMBR1L LMBRD1 LMNB2 LOXL2 LPAR1 LPAR3 LPCAT1 LPCAT4 LRFN3 LRIG1 LRP10 LRP2 LRP8 LRPAP1 LRRC1 LRRC17 LRRC40 LRRC61 LRRN3 LSM1 LSM12 LSM2 LSM4 LSM5 LSM6 LSM7 LST1 LTA4H LTB LTBP3 LUZP1 LY6E LY6G6C LY75 LYL1 LYPLA1 LYRM4 M6PR MACF1 MAD2L1 MADCAM1 MAFF MAGED1 MAGOHB MAK16 MAN1A2 MAN2B1 MAN2C1 MAP2 MAP2K2 MAP3K11 MAP3K13 MAP3K2 MAP4K4 MAP4K5 MAPK10 MAPK11 MAPK14 MAPK8IP2 MAPKAPK5 MAPRE2 MAPRE3 MAST1 MAT2A MATCAP2 MAU2 MBD4 MBNL1 MBTD1 MC4R MCM4 MCM5 MCM6 MCOLN3 MCTS1 MDH1 MDH2 ME3 MEAK7 MED21 MED4 MED6 MEF2C MELK MEPCE METTL2B METTL4 METTL5 MFAP1 MFGE8 MGRN1 MIA3 MICU1 MID1IP1 MID2 MIER2 MIF MIIP MILR1 MINDY1 MINDY2 MIOS MKI67 MLEC MLF1 MLF2 MLLT11 MMP17 MMP2 MMP28 MN1 MNS1 MOAP1 MOGS MOSPD1 MOSPD3 MOXD1 MPI MPP1 MPPE1 MPPED1 MPRIP MRC2 MRGBP MRM3 MRPL12 MRPL13 MRPL15 MRPL18 MRPL19 MRPL3 MRPL48 MRPL58 MRPS14 MRPS15 MRPS16 MRPS22 MRPS28 MRPS33 MRTFB MSH2 MSH6 MSL1 MSRA MSRB2 MT1X MT2A MTCH2 MTERF4 MTG1 MTHFD1 MTHFD2 MTMR11 MTMR9 MTOR MTR MTSS2 MTUS1 MUL1 MUTYH MVK MYC MYCT1 MYDGF MYL12A MYO16 MYO9A MYOM1 N4BP1 N4BP2L1 N4BP2L2 N4BP3 NAA15 NAA50 NABP2 NACAD NAGA NAGPA NALF2 NAMPT NAT1 NBN NCAPD2 NCAPD3 NCAPG NCAPG2 NCAPH NCBP1 NCBP2 NCKAP1L NCLN NCOA4 NCS1 NDC1 NDC80 NDP NDRG2 NDRG3 NDUFA1 NDUFA10 NDUFA8 NDUFB1 NDUFB2 NDUFB3 NDUFB4 NDUFS2 NDUFS3 NDUFS8 NDUFV1 NEBL NECAB2 NECAP1 NECTIN1 NEDD4 NEK9 NELFB NEMP1 NENF NEO1 NET1 NETO2 NEU3 NEURL1 NEUROD2 NFATC4 NFE2L3 NFKBIE NFRKB NHLH1 NHP2 NIBAN1 NID1 NIPA2 NIPAL2 NIPSNAP1 NIT1 NIT2 NKAIN1 NKAPD1 NKX3-1 NLE1 NME5 NMU NNAT NNMT NNT NOAZFP NOC2L NOC3L NOCT NOL11 NOL12 NOL8 NONO NOP56 NOTCH1 NOTCH2 NOTCH4 NOX4 NPC1 NPC2 NPLOC4 NPM1 NPM3 NPR2 NPRL2 NPTX2 NQO1 NR0B2 NRDC NRG1 NRG2 NRGN NRIP1 NRL NRP2 NSFL1C NSL1 NSMCE4A NSMF NT5DC2 NTAN1 NTHL1 NTSR2 NUCB2 NUDCD3 NUDT1 NUDT3 NUP107 NUP133 NUP160 NUP188 NUP37 NUP62 NUP85 NUP93 NVL NXPH3 NXPH4 OAS1 OAT OAZ2 OBI1 OGG1 OGT OIP5 OMD OPN3 OR10H3 OR12D3 ORC2 ORC6 ORMDL2 OSBPL11 OSBPL3 OSGEPL1 OTUB1 OXLD1 OXSR1 P2RX5 P2RX7 P2RY14 P3H2 P4HTM PABPC4 PACS1 PACSIN2 PADI2 PAFAH1B3 PAK1IP1 PAQR3 PARG PARK7 PARP11 PARP4 PATZ1 PBK PBLD PBX2 PCBD1 PCBP4 PCCA PCDH17 PCDHA9 PCK2 PCLAF PCLO PCMT1 PCNA PCNP PCOLCE PCP4 PCSK1N PCYT1B PDCD10 PDCD2 PDCD6IP PDE1B PDE4A PDE4B PDE4D PDE6B PDHX PDIA4 PDIA5 PDK2 PDK3 PDK4 PDZD8 PEBP1 PEF1 PELO PEMT PER1 PES1 PEX10 PEX19 PEX5L PFKFB1 PFKFB2 PFN1 PGAM1 PGAP1 PGBD5 PGM5 PGP PGRMC1 PHACTR4 PHB1 PHF10 PHF21A PHGDH PHKG2 PHLPP2 PHTF2 PI4KA PICK1 PIEZO1 PIGC PIGG PIGT PIGV PIK3C2B PIK3CA PIK3CD PILRA PILRB PIN1 PIN4 PIP4K2A PIP4K2B PIR PITRM1 PITX1 PKD1 PKN1 PLA2G4A PLAA PLAAT4 PLAT PLCG2 PLCH2 PLEKHA1 PLEKHA4 PLEKHA6 PLEKHG6 PLEKHO2 PLGRKT PLIN2 PLK1 PLK2 PLOD1 PLPP1 PMF1 PMM2 PNKP PNMA1 PNOC PNP PODXL2 POFUT1 POLA2 POLB POLD1 POLD2 POLDIP2 POLE2 POLR1D POLR1E POLR2A POLR2F POLR2I POLR2K POLR2L POLR3D POLR3K POMP PON3 POP4 POT1 POU3F1 POU6F1 PPA2 PPARA PPIA PPIB PPIE PPIH PPL PPM1F PPP1R12B PPP1R17 PPP1R26 PPP1R37 PPP1R3C PPP1R7 PPP2R2A PPP2R3C PPP2R5E PPP3CC PPP4C PPP4R1 PRAF2 PRC1 PRDM1 PRDM5 PRDX1 PRDX3 PRDX4 PRIM2 PRKAA1 PRKAA2 PRKCH PRKCSH PRKN PRKRIP1 PRKX PRMT1 PRMT5 PROCR PRORP PROX1 PROZ PRPF18 PRPF38B PRPF4 PRPF8 PRPS1 PRPS2 PRR5L PRR7 PRRC2C PRSS23 PRUNE1 PRUNE2 PSD PSD3 PSD4 PSEN1 PSIP1 PSKH1 PSMA1 PSMA3 PSMA4 PSMA7 PSMB3 PSMB4 PSMB7 PSMB9 PSMC1 PSMC5 PSMC6 PSMD14 PSMD4 PSMD7 PSMD8 PSMD9 PSME1 PSME2 PSME4 PSMG1 PSPH PSRC1 PTAFR PTBP1 PTBP2 PTCD3 PTCH1 PTER PTGDR PTGER4 PTGES2 PTGS1 PTK2 PTP4A2 PTP4A3 PTPA PTPN1 PTPN12 PTPN18 PTPN7 PTPRK PTPRM PTPRN PTPRN2 PTPRO PTPRR PTPRT PTTG1 PUS3 PXDC1 PXMP2 PXN PYCR1 PYCR3 PYGB PYGO1 QDPR QSER1 QTRT1 R3HCC1L RAB11A RAB11FIP5 RAB1A RAB23 RAB27B RAB29 RAB31 RAB33A RAB36 RAB3GAP2 RAB40C RAB4A RAB4B RAB5A RAB8A RABEP1 RABGAP1 RABGGTA RAD23B RAD51 RAE1 RAF1 RAI14 RAN RANBP6 RAP1B RAP1GDS1 RAPGEF4 RAPGEF5 RASA1 RASL12 RASSF1 RBBP4 RBBP7 RBBP8 RBKS RBM15 RBM23 RBM28 RBM34 RBM42 RBM8A RBMS1 RBPMS RCAN2 RCHY1 RCN2 RDH11 RDH5 REEP1 REEP2 REEP4 REEP5 RERGL REST RETREG1 RETREG3 REXO2 RFC2 RFC4 RFC5 RFK RFNG RFX3 RFX5 RGCC RGL2 RGS11 RGS6 RHBDL1 RHCE RHEB RHOB RHOQ RHOT2 RIC3 RIF1 RIMS1 RIOK3 RIT1 RLIG1 RNASE1 RNASEH2A RNASET2 RNF10 RNF103 RNF11 RNF125 RNF167 RNF170 RNF187 RNF34 RNF38 RNF40 RNF41 RNF5 RNFT2 RNGTT RNMT RNPS1 RO60 ROCK1 RORC RPA1 RPA2 RPA4 RPAP2 RPH3AL RPIA RPL11 RPL12 RPL13A RPL14 RPL15 RPL17 RPL22 RPL24 RPL27A RPL28 RPL30 RPL31 RPL34 RPL35A RPL36 RPL37 RPL37A RPL4 RPL41 RPL7A RPLP2 RPN1 RPRD2 RPS14 RPS19 RPS2 RPS20 RPS21 RPS23 RPS24 RPS25 RPS27 RPS27A RPS27L RPS29 RPS3 RPS3A RPS4X RPS6KA6 RPS7 RPSA RRAGA RREB1 RRM1 RRM2 RRP1 RRP1B RSL24D1 RSPH14 RSRC2 RTCB RTN3 RTRAF RUVBL1 RWDD2B RXRB RYR3 S100A11 S100A12 S100A13 S100A2 S100A4 S100PBP SACM1L SACS SAE1 SALL2 SAMD4A SAMM50 SAP18 SAR1B SARAF SARDH SASH3 SAXO6 SBNO1 SBSPON SCAMP4 SCAMP5 SCAND1 SCARB1 SCARB2 SCML1 SCN2B SCN3A SCN4A SCN7A SCPEP1 SCUBE2 SDC1 SDC4 SDF2 SDHA SDHAF3 SDHB SDHC SDHD SDR39U1 SDS SEC14L5 SEC24A SEC61A1 SEC61G SEC63 SECISBP2L SEL1L SELENOT SEMA3B SEMA4C SEMA4D SEMA6A SEMA6B SEMA6D SENP3 SENP6 SEPHS1 SERINC3 SERINC5 SERPINA5 SET SETMAR SF1 SF3B3 SFPQ SFRP5 SGCA SGCB SGSM3 SH2D4A SH3BGRL3 SH3GLB1 SH3GLB2 SHCBP1 SHFL SHLD2 SHMT1 SHOC2 SHQ1 SIM1 SINHCAF SIRPA SIRT2 SIRT4 SIRT6 SIX1 SKA1 SKI SKIC2 SKIC3 SKIC8 SKP1 SKP2 SLA SLBP SLC11A2 SLC12A6 SLC12A8 SLC12A9 SLC14A1 SLC15A3 SLC16A1 SLC16A3 SLC1A1 SLC1A2 SLC22A5 SLC24A2 SLC25A11 SLC25A13 SLC25A15 SLC25A28 SLC25A3 SLC25A5 SLC25A6 SLC27A5 SLC2A11 SLC2A3 SLC2A9 SLC30A9 SLC31A1 SLC35B1 SLC35E2B SLC35F2 SLC37A1 SLC38A10 SLC38A2 SLC38A6 SLC41A3 SLC48A1 SLC4A2 SLC4A3 SLC52A2 SLC61A1 SLC68A1 SLC6A15 SLC6A2 SLC6A9 SLC75A1 SLC7A5 SLC9A2 SLC9A7 SLCO1C1 SLCO4A1 SLCO4C1 SLIRP SLITRK2 SLK SMAD2 SMAD9 SMARCA4 SMARCA5 SMARCAL1 SMC2 SMC4 SMNDC1 SMOX SMPD1 SMPD2 SMS SMU1 SMYD3 SNF8 SNPH SNRNP25 SNRNP35 SNRNP70 SNRPA SNRPB2 SNRPC SNRPD2 SNRPE SNRPF SNRPG SNUPN SNX19 SNX5 SNX7 SOAT1 SOCS2 SORBS3 SORCS3 SORT1 SOX21 SOX3 SOX5 SOX9 SP1 SP4 SPAG16 SPARCL1 SPATA2 SPATA20 SPATA7 SPC25 SPDL1 SPG21 SPIDR SPOCK3 SPOP SPOUT1 SPRED2 SPRR1A SPTAN1 SPTLC1 SREK1 SREK1IP1 SRGAP3 SRM SRPK3 SRPRB SRPX SRRM1 SRSF11 SRSF3 SRSF4 SRSF5 SRSF7 SSBP1 SSNA1 SSR2 SSR4 SST ST14 ST3GAL6 ST6GALNAC2 ST8SIA3 STAB1 STAMBP STAP2 STARD8 STAT1 STAT3 STAT6 STAU2 STK17A STK38L STK4 STMN1 STMN3 STOML2 STRN STX11 STX4 STX7 STXBP2 STXBP5L SUB1 SUPT16H SUPT6H SUPV3L1 SUSD4 SUSD5 SUZ12 SV2A SYNCRIP SYNDIG1 SYNJ2 SYNM SYPL1 SYT13 SYT5 TACC3 TACO1 TADA3 TAF10 TAF12 TAF1D TAF6L TAF9 TAGLN3 TAL1 TBC1D10B TBC1D22A TBC1D30 TBC1D4 TBC1D5 TBC1D8B TBCC TBKBP1 TBL2 TBL3 TBP TBPL1 TBX1 TBX21 TBX6 TCEA1 TCEA2 TCERG1 TCL1A TCOF1 TCTN3 TDG TECR TEDC2 TEK TEP1 TERF2IP TES TEX261 TEX264 TFAM TFAP4 TFDP1 TFEB TGFB1I1 TGFB3 TGFBR2 THAP1 THAP11 THG1L THNSL1 THRA THSD7A TIAL1 TIE1 TIMCC TIMM13 TIMM8A TIMM9 TIMP2 TIPARP TIPIN TKT TLE3 TLE5 TLR1 TLR3 TLR6 TLR7 TM2D1 TM6SF1 TM9SF2 TMC6 TMCO1 TMED1 TMED10 TMED2 TMED3 TMEM109 TMEM120B TMEM126B TMEM132A TMEM134 TMEM135 TMEM14A TMEM151B TMEM158 TMEM176A TMEM184C TMEM208 TMEM231 TMEM242 TMEM259 TMEM39A TMEM45A TMEM8B TMEM94 TMEM97 TMPO TMPRSS3 TMSB10 TMX1 TNC TNFAIP2 TNFAIP3 TNFRSF10B TNFRSF12A TNFRSF21 TNFSF15 TNNC1 TNNT1 TNPO1 TNPO3 TNRC6B TNS1 TOGARAM1 TOMM20 TOMM34 TOMM70 TOP2B TOR3A TOX4 TPCN1 TPGS2 TPI1 TPM1 TPRA1 TPRKB TPX2 TRAF3IP3 TRAF6 TRAK2 TRANK1 TRAPPC14 TRAPPC3 TREM2 TREX2 TRIB3 TRIM15 TRIM21 TRIM29 TRIM32 TRIM44 TRIM45 TRIM46 TRIM8 TRIP6 TRMT112 TROAP TRPC4 TRPC6 TRPS1 TSC1 TSC22D1 TSEN34 TSKS TSKU TSLIG2 TSLIG3A TSNAX TSPAN12 TSPAN13 TSPAN14 TSPAN3 TSPAN32 TSPAN4 TSPYL1 TSPYL4 TSR1 TSSC4 TST TTBK2 TTC1 TTC13 TTC27 TTF2 TTK TUBA4A TUBA8 TUBB TUBGCP2 TWF2 TWIST1 TXLNA TXNL4A TXNRD1 UAP1 UBA1 UBA2 UBA52 UBE2A UBE2B UBE2C UBE2E1 UBE2G1 UBE2G2 UBE2M UBE2S UBE3A UBE3C UBE4B UBFD1 UBP1 UBR2 UBXN6 UBXN7 UCHL5 UCP3 UFD1 UGGT1 UNC13A UNC45A UNC93A UNC93B1 UPF1 UQCR10 UQCRQ UROD UROS USF2 USP1 USP10 USP13 USP16 USP22 USP25 USP33 USP34 USP5 USP6NL USP7 UTP11 UTP20 UTP25 UVRAG UXT VAC14 VAMP1 VAPA VASH1 VAT1 VAV2 VDAC1 VGLL4 VHL VIPAS39 VPS16 VPS35 VPS4A VRK1 VTI1B VWA1 WAPL WASF2 WASHC4 WBP4 WDHD1 WDR1 WDR18 WDR19 WDR37 WDR43 WDR46 WDR47 WDR48 WDR55 WDR76 WDR82 WFDC2 WHR1 WHRN WTAP WWTR1 XAB2 XCL1 XDH XK XPNPEP3 XPO1 XPO4 XPO6 XPOT XRCC5 XYLT2 YBX3 YEATS2 YIPF2 YJU2 YLPM1 YME1L1 YTHDC1 YWHAH YY1 ZBED8 ZBTB14 ZBTB17 ZBTB24 ZBTB33 ZC3H13 ZC3H3 ZC3HAV1 ZCCHC24 ZCWPW1 ZDHHC11 ZDHHC18 ZEB1 ZER1 ZFAND1 ZFAND6 ZFC3H1 ZFP36L1 ZFPM2 ZFX ZFYVE21 ZFYVE26 ZFYVE9 ZKSCAN8 ZMIZ1 ZMYM5 ZNF106 ZNF112 ZNF140 ZNF142 ZNF154 ZNF180 ZNF22 ZNF235 ZNF248 ZNF254 ZNF273 ZNF282 ZNF32 ZNF331 ZNF337 ZNF33B ZNF34 ZNF343 ZNF350 ZNF391 ZNF408 ZNF428 ZNF440 ZNF442 ZNF444 ZNF460 ZNF467 ZNF510 ZNF550 ZNF571 ZNF593 ZNF609 ZNF623 ZNF654 ZNF667 ZNF672 ZNF675 ZNF750 ZNF75D ZNF770 ZNF93 ZNHIT1 ZNHIT2 ZNRD2 ZSCAN31
